Source: Rummagene, which extracts columns of genes from supplementary tables. Genes are given as human symbols even where the study used another organism, and not in the table's order.

Genes (20): RAD51C FAH NF2 NF1 BRIP1 CHEK2 KIT BRCA1 FANCI MEN1 BRCA2 ERCC2 RET PMS2 BARD1 MSH6 PALB2 MSH2 ATM PDE11A
Column: Table3.docx-0-Gene
Caption: Click here for additional data file

Paper: PMC9950094
